Paper: PMC6103855
Gene lists read by software from the paper's tables and supplementary files (Rummagene). Names were converted to human gene symbols, whatever the organism studied; row order is not kept.

Column: 12943_2018_871_MOESM1_ESM.xlsx-Table_S2-Unnamed_0
Caption: whole genome sequencing (WGS) and whole exome sequencing (WES) of esophageal squamous cell carcinoma [**1**]  Supplementary Tables. (XLSX 157 kb)
Genes (206): ADGRB1, ALDH3B2, ANAPC15, ANKRD46, ANO1, ANXA13, ARC, ATAD2, ATP6V1C1, AZIN1, B4GALNT3, BAALC, BCL6, BDH1, BHLHE41, C11orf24, CACNA1C, CACNA2D4, CCDC166, CCDC39, CCDC77, CCN4, CCND1, CLDN1, CLDN11, CLPB, CPT1A, CTHRC1, CTTN, CYC1, CYP11B1, CYP11B2, CYRIB, DCAF13, DEFB108B, DENND3, DHCR7, DLG1, DNAAF11, DNAH5, ECT2, EEF1D, EGFR, EIF5A2, EPPK1, ETFRF1, EXOSC4, FADD, FAM91A1, FBXO32, FER1L6, FGF19, FGF3, FGF4, FNDC3B, FOLR1, FOLR2, FOLR3, FZD6, GAL, GFUS, GHSR, GLI4, GML, GPAA1, GPIHBP1, GPR20, GRHL2, GRINA, GSDMC, GSDMD, IGHMBP2, IL18BP, INPPL1, IQSEC3, JRK, KDM5A, KLF10, KLHL38, LAMTOR1, LMNTD1, LPP, LRATD2, LRP5, LRTM2, LRTOMT, LTO1, LY6D, LY6E, LY6H, LY6K, LYNX1, LYPD2, MAFA, MAPK15, MASP1, MELTF, MRGPRD, MRGPRF, MROH6, MRPL21, MTSS1, MYC, MYEOV, NADSYN1, NAPRT, NCALD, NCBP2, NCEH1, NDRG1, NDUFB9, NINJ2, NRBP2, NSMCE2, NTAQ1, NUDT8, NUMA1, ODF1, OPLAH, OTULIN, P3H2, PABPC1, PAK2, PARP10, PEX5L, PHC3, PHF20L1, PHOX2A, PIGX, PIGZ, PLD1, PLEC, POU5F1B, PPFIA1, PPP6R3, PRKCI, PSCA, PTK2, PTP4A3, PUF60, PYCR3, RASSF8, RHPN1, RIMS2, RNF121, RNF139, RNF19A, RPL22L1, RRM2B, RTP2, RTP4, RUBCN, SACK1H, SCRIB, SENP5, SHANK2, SHARPIN, SKIL, SLA, SLC25A32, SLC2A2, SLC45A4, SLC6A12, SLC6A13, SLC7A14, SLURP1, SNX31, SPAG1, SPATA16, SPATC1, SQLE, SST, ST3GAL1, TATDN1, TBX10, TESMIN, TG, THEM6, TIGD5, TMEM212, TMEM65, TMEM71, TNFSF10, TNIK, TOP1MT, TP63, TPCN2, TPPP, TPRG1, TRIB1, TSNARE1, TTC14, TYW2, UBR5, USP13, WASHC5, YWHAZ, ZC3H3, ZDHHC11, ZFAT, ZFP41, ZNF572, ZNF623, ZNF696, ZNF706, ZNF707

Column: 12943_2018_871_MOESM1_ESM.xlsx-Table_S3-Unnamed_0
Caption: whole genome sequencing (WGS) and whole exome sequencing (WES) of esophageal squamous cell carcinoma [**1**]  Supplementary Tables. (XLSX 157 kb)
Genes (188): ABLIM2, ACOX3, ADD1, ADRA2C, AFAP1, ASPNAT, ATP6V1B2, ATP8B1, B3GAT1, B4GALT7, BDP1, BLOC1S4, C3orf38, CADM2, CCDC125, CCNB1, CDK7, CDKN2A, CDKN2B, CENPH, CFAP184, CGGBP1, CHL1, CHMP2B, CLNK, CNTN4, CNTN6, COX7C, CPLX1, CPZ, CRMP1, CSGALNACT1, CSMD1, CTBP1, CYP4V2, CYTL1, DEFB103A, DEFB103B, DEFB104A, DEFB104B, DEFB105A, DEFB105B, DEFB106A, DEFB106B, DEFB107A, DEFB107B, DEFB109B, DEFB131A, DEFB4A, DGKQ, DMRTA1, DOK2, DOK7, DRD5, EDIL3, ELAVL2, EPHA3, EVC, EVC2, F11, FAM149A, FAM193A, FAM53A, FAM90A10, FAM90A18, FAM90A19, FAM90A8, FAM90A9, FGFR3, FGFRL1, GAK, GBE1, GFRA2, GLB1L2, GLB1L3, GPR78, GRK4, GRPEL1, GTF2H2, GTF2H2C, GTF2H2C_2, HAUS3, HGFAC, HMX1, HTR1F, HTT, IDUA, INTS10, JAKMIP1, KGD4, KIAA0232, LETM1, LPL, LRPAP1, LYAR, LZTS1, MAEA, MAN2B2, MARVELD2, MCPH1, MRFAP1, MRFAP1L1, MSANTD1, MSX1, MTAP, MTNR1A, MXD4, MYOM2, NAIP, NARS1, NELFA, NICOL1, NOP14, NSD2, NSG1, OCLN, OPCML, OTOP1, PATE3, PATE4, PCGF3, PDE6B, PIK3R1, POLN, POU1F1, PPP2R2C, PRAG1, PROP1, PSAPL1, PSD3, RAD17, RASA1, RGS12, RNF212, RNF4, ROBO1, ROBO2, S100P, SERF1A, SERF1B, SH2D4A, SH3BP2, SH3TC1, SLBP, SLC18A1, SLC26A1, SLC2A9, SLC30A5, SLC49A3, SLC75A1, SMN1, SMN2, SORCS2, SPAG11A, SPAG11B, SPON2, STK32B, STX18, TACC3, TADA2B, TAF9, TBC1D14, TLR3, TMEM128, TMEM129, TMEM175, TNIP2, TRIM48, TRIML1, TRIML2, TRMT44, USP17L2, USP17L5, UVSSA, VGLL3, WDR1, WFS1, XPO7, ZBTB49, ZFP42, ZFYVE28, ZNF141, ZNF518B, ZNF595, ZNF654, ZNF718, ZNF721, ZNF732

Column: 12943_2018_871_MOESM1_ESM.xlsx-Table_S4-gene
Caption: whole genome sequencing (WGS) and whole exome sequencing (WES) of esophageal squamous cell carcinoma [**1**]  Supplementary Tables. (XLSX 157 kb)
Genes (357): ABLIM2, ACOX3, ADD1, ADGRB1, ADRA2C, AFAP1, ALDH3B2, ANKRD46, ANO1, ANXA13, ARC, ATAD2, ATP6V1B2, ATP6V1C1, ATP8B1, AZIN1, B3GAT1, B4GALNT3, B4GALT7, BAALC, BCL6, BDH1, BDP1, BHLHE41, C11orf24, C3orf38, CADM2, CCDC125, CCDC166, CCDC39, CCDC77, CCN4, CCNB1, CCND1, CDK7, CDKN2A, CDKN2B, CENPH, CFAP184, CGGBP1, CHL1, CHMP2B, CLDN1, CLDN11, CLNK, CLPB, CNTN4, CNTN6, COX7C, CPLX1, CPT1A, CPZ, CRMP1, CSMD1, CTBP1, CTHRC1, CTTN, CYC1, CYP11B1, CYP11B2, CYP4V2, CYRIB, CYTL1, DCAF13, DEFB103A, DEFB104A, DEFB105A, DEFB106A, DEFB107B, DEFB108B, DEFB131A, DEFB4A, DENND3, DGKQ, DHCR7, DLG1, DMRTA1, DNAAF11, DOK2, DOK7, DRD5, DUX4, ECT2, EDIL3, EEF1D, EGFR, EIF5A2, ELAVL2, EPHA3, EPPK1, ETFRF1, EVC, EVC2, EXOSC4, F11, FADD, FAM149A, FAM193A, FAM53A, FAM91A1, FBXO32, FER1L6, FGF19, FGF3, FGF4, FGFR3, FGFRL1, FNDC3B, FOLR1, FOLR2, FOLR3, FZD6, GAK, GAL, GBE1, GFRA2, GFUS, GHSR, GLB1L2, GLB1L3, GLI4, GML, GPAA1, GPIHBP1, GPR20, GPR78, GRHL2, GRK4, GRPEL1, GSDMC, GSDMD, GTF2H2, GTF2H2C, HAUS3, HGFAC, HMX1, HTR1F, HTT, IDUA, IGHMBP2, IL18BP, INPPL1, INTS10, IQSEC3, JAKMIP1, JRK, KDM5A, KGD4, KIAA0232, KLF10, KLHL38, LAMTOR1, LETM1, LMNTD1, LPL, LPP, LRATD2, LRP5, LRPAP1, LRTM2, LRTOMT, LTO1, LY6D, LY6E, LY6H, LY6K, LYAR, LYNX1, LYPD2, LZTS1, MAEA, MAFA, MAN2B2, MAPK15, MARVELD2, MASP1, MCPH1, MELTF, MRFAP1, MRFAP1L1, MRGPRD, MRGPRF, MRPL21, MSX1, MTAP, MTNR1A, MTSS1, MXD4, MYC, MYEOV, MYOM2, NCALD, NCBP2, NCEH1, NDRG1, NDUFB9, NICOL1, NINJ2, NOP14, NRBP2, NSD2, NSMCE2, NTAQ1, NUDT8, NUMA1, OCLN, ODF1, OPCML, OPLAH, OTOP1, OTULIN, P3H2, PABPC1, PAK2, PARP10, PATE3, PATE4, PCGF3, PDE6B, PEX5L, PHC3, PHF20L1, PHOX2A, PIGX, PIGZ, PIK3R1, PLD1, PLEC, POLN, POU1F1, POU5F1B, PPFIA1, PPP2R2C, PPP6R3, PRAG1, PRKCI, PROP1, PSAPL1, PSCA, PSD3, PTK2, PTP4A3, PUF60, PYCR3, RAD17, RASA1, RASSF8, RGS12, RHPN1, RIMS2, RNF121, RNF139, RNF19A, RNF212, RNF4, ROBO1, ROBO2, RPL22L1, RRM2B, RTP2, RTP4, RUBCN, S100P, SACK1H, SCRIB, SENP5, SERF1A, SERF1B, SH2D4A, SH3BP2, SH3TC1, SHANK2, SHARPIN, SKIL, SLA, SLBP, SLC18A1, SLC25A32, SLC26A1, SLC2A2, SLC2A9, SLC30A5, SLC45A4, SLC49A3, SLC6A12, SLC6A13, SLC75A1, SLC7A14, SLURP1, SMN2, SNX31, SORCS2, SPAG1, SPAG11B, SPATA16, SPATC1, SPON2, SQLE, SST, ST3GAL1, STK32B, STX18, TACC3, TADA2B, TAF9, TATDN1, TBC1D14, TBX10, TESMIN, TG, TIGD5, TLR3, TMEM128, TMEM129, TMEM175, TMEM212, TMEM65, TMEM71, TNFSF10, TNIK, TNIP2, TOP1MT, TP63, TPCN2, TPPP, TPRG1, TRIB1, TRIM48, TRIML1, TRIML2, TTC14, TYW2, UBR5, USP13, VGLL3, WASHC5, WDR1, WFS1, XPO7, YWHAZ, ZBTB49, ZC3H3, ZDHHC11, ZFAT, ZFP41, ZFP42, ZFYVE28, ZNF141, ZNF518B, ZNF572, ZNF623, ZNF654, ZNF696, ZNF706, ZNF707, ZNF718, ZNF732
